Paper: PMC9789956
Source: Rummagene, which extracts columns of genes from supplementary tables. Genes are given as human symbols even where the study used another organism, and not in the table's order.

Column: 41598_2022_26910_MOESM4_ESM.xlsx-Sheet1-Unnamed_2
Caption: and Gene Ontology (GO) terms are in the supplementary materials Fig. S1 and Table **S3**  Supplementary Table S3
Genes (455): AARS2, AATF, ABL1, ABL2, ACADVL, ACTG1, ACTN2, ADCY2, ADRA1B, AGPAT2, AIMP1, AKAP9, ALDH1A1, ALDH1A2, AMPD1, ANAPC7, AP2A2, APC2, AR, ARHGAP35, ARPC3, ARPC5L, ARRB2, ARRDC3, ASF1A, ATG3, ATG4D, ATM, ATP2A2, ATR, AVP, AVPR1B, AXIN2, BMP4, BRAF, BRF2, BTAF1, BUB1B, CAD, CALM2, CAND1, CBL, CBLB, CBY1, CCNA2, CCNE2, CCR4, CDC27, CDC37, CDC42, CDC5L, CDC7, CDC73, CDH7, CDK1, CDK5, CDK6, CDK7, CDKN1A, CDKN2B, CDKN2C, CDT1, CENPC, CENPH, CENPI, CENPM, CHAF1B, CHD8, CLASP1, CLASP2, CLDN5, COL10A1, COL11A2, COL3A1, COL5A3, COL6A1, COX5A, COX7A2, CREBBP, CRKL, CRY2, CSNK1D, CSTF3, CTNNB1, CTNND1, CUL1, CUL3, CWC27, CYP1A1, CYP51A1, DAXX, DBF4B, DCN, DHX9, DLG4, DMC1, DNAH11, DNAJC15, DNMT1, DPP3, DPYS, DRAP1, DVL1, DVL2, E2F2, E2F5, EFNA2, EFNA4, EFTUD2, EGFR, EGLN3, EIF3A, EIF3E, EIF3G, EIF3M, EIF4A3, EP400, EPAS1, EPHA1, EPHA6, EPHB1, EPS15, ERCC3, ERN2, ESF1, ETS1, FIP1L1, FMOD, FNBP1, FOXH1, FURIN, FZD2, GAB1, GABARAP, GAD2, GART, GATA4, GEMIN4, GFM1, GFM2, GJA1, GMPR, GNA13, GNA14, GNAI2, GNAQ, GNAT3, GNB1, GNL1, GNRHR, GOLPH3, GP1BA, GPAT3, GPAT4, GPC5, GPR17, GRB2, GRK2, GRM1, GRM7, GSPT1, H2AZ2, HADHA, HADHB, HAND1, HAND2, HCRTR2, HDAC1, HDAC2, HDAC8, HES4, HEY1, HIRA, HNF4A, HNF4G, HNRNPK, HOMER2, HPCAL1, HSD17B7, HSP90AA1, HSPA14, IARS1, ICAM1, ICAM3, ICAM4, ICAM5, IFNG, IFNGR1, IFNGR2, IKBKE, IMP3, INSRR, INTS11, INTS14, INTS5, INTS8, INTS9, IRF3, ISG15, ISL1, ITGA11, ITGAL, ITGB2, ITSN1, JAK1, JAK2, JUP, KDR, KEAP1, KIF2B, KRI1, KRIT1, LARS1, LBR, LGR6, LLGL2, LNX1, LPCAT1, LPIN2, LPIN3, LSM7, MAGOH, MAP2K6, MAP3K2, MAP3K6, MAPK1, MAPK3, MDM2, MED1, MED11, MED17, MED22, MET, MIS12, MND1, MRAS, MRPL1, MRPL16, MRPL19, MRPL22, MRPL27, MRPL34, MRPL40, MRPS10, MRPS35, MRPS5, MRTO4, MSMO1, MT-CO2, MTOR, MVB12A, MYBL2, MYH3, NAT10, NCBP2, NDC80, NEDD4, NEK2, NFKB1, NFKBIE, NGEF, NIFK, NMD3, NMU, NODAL, NOL10, NOP14, NOTCH1, NPEPPS, NR1I2, NR2F6, NRAS, NSA2, NUMB, PAFAH1B1, PALS1, PAM16, PATJ, PAX6, PCNA, PCSK6, PDCD10, PDE5A, PDE7A, PELI2, PES1, PI4KB, PIF1, PIK3CA, PIK3R1, PIKFYVE, PLCB1, PLCE1, PLEKHO1, PLK1, POLR1A, POLR2A, POLR3B, POP1, POU2F1, PPARG, PPP1CC, PPP2R1A, PRICKLE2, PROKR2, PRPF19, PSMB6, PSMC3, PSMC5, PSMD10, PSMD13, PTH2R, PTPN7, PUM3, RAB10, RAB11A, RAB7B, RAC1, RAD1, RAD21, RAD51, RAD51B, RAD52, RAD9B, RALA, RAP1A, RAP1GAP, RAPGEF5, RASA1, RB1, RBBP4, RDH11, RDH12, RDH8, RECQL5, REL, RELA, RGL2, RGS6, RHEB, RHO, RHOH, RND3, RNF111, RNF14, RNPS1, ROCK1, RPA1, RPL26L1, RPL32, RPL7A, RPP25, RPS16, RPS18, RPS20, RPS27A, RPS3, RPS5, RPS6, RPTOR, RRAS, RRM2, RSL1D1, RSPO2, RUVBL1, RXRB, S1PR2, S1PR5, SACM1L, SAP30L, SCNN1D, SDAD1, SEC61B, SENP6, SF3B3, SFRP2, SH2D2A, SH3GL2, SIKE1, SMAD2, SMAD4, SMAD7, SMARCA4, SMARCA5, SMC1A, SMC2, SMG1, SMURF1, SNRNP70, SNRPD2, SNRPF, SOCS7, SOS1, SQLE, SRC, SREBF2, SRPK2, SRSF1, SRSF6, STAT3, STAT6, STX16, SUMO1, SUMO3, SUPT16H, SURF6, TAF1D, TAX1BP1, TBK1, TELO2, TERT, TGFB1, TIAM1, TIMM22, TLR2, TNFRSF13C, TNKS2, TOP2A, TP53, TRAF3, TRAF6, TRIM39-RPP21, TSHB, TSHR, TTI1, TYK2, UBA6, UBE2B, UBE2I, UBE2N, UBE2U, UBN1, UCHL5, ULK3, UPF1, UPF3B, UQCR10, VAC14, VANGL1, VPS11, VPS28, VPS37C, VPS45, VTI1B, WDR3, WDR38, WDR46, WNT3A, XPOT, XRCC5, YARS1, YWHAZ, ZMAT5, ZNF622, ZNRF3

Column: 41598_2022_Article_26910.nxml--Gene_Name
Caption: genes associated with fertilization, gametic interaction, and recognition. The genes are presented in Table **3**  List of candidate genes related to gametic incompatibility based on the keywords “fertilization”, “gamete interaction”, “single fertilization” and “sperm-egg recognition”, present in a list of 2075 Ensembl gene ID from genes positioned in transmission ratio distortion genomic regions associated with strong gametic interactionCATSPERDCD9DMC1GNPDA1MAELMCM9MFGE8PCSK4PRNDSLC9B1SMAD4UBE2Q1
Genes (12): CATSPERD, CD9, DMC1, GNPDA1, MAEL, MCM9, MFGE8, PCSK4, PRND, SLC9B1, SMAD4, UBE2Q1
